Paper: PMC6719800 (part 3 of 4)
Source: Rummagene, which extracts columns of genes from supplementary tables. Genes are given as human symbols even where the study used another organism, and not in the table's order.

Column: NIHMS1538149-supplement-2.xlsx-H_2-PCPA_DOWN_TFs-GeneName
Caption: or DMSO, RNA-seq differential gene expression analysis identified many more genes as upregulated (863) (**Tables S1A**)
Genes (54): LZTS1 TEAD2 CREB3 KLF6 NR2F2 GLI3 SPHK1 MXD3 LARP6 GLI1 TNF TCF19 TSHZ2 ZHX1 POU2F2 LEF1 MAPK11 NOD1 PIAS3 ZNF703 TGFB1 MEIS3 NFATC1 ZFP36L2 FAM171B FBN1 CHD3 MID2 TRPS1 KLF10 SMARCA1 MEIS2 NKX3-1 ETS1 CENPT ZNF711 TCF7L1 MAF L3MBTL3 ARID5B DZIP1 NRG1 SIRT2 ZNF827 TOX TRIM3 PLAGL1 TADA3 TLR3 SGK1 HIVEP3 ZNF618 MLLT11 TGFB1I1

Column: NIHMS1538149-supplement-2.xlsx-I_GSK-LSD1_and_2-PCPA_UP_GENES-GeneName
Caption: or DMSO, RNA-seq differential gene expression analysis identified many more genes as upregulated (863) (**Tables S1A**)
Genes (762): ABLIM1 GAB2 ZDHHC2 RAPGEFL1 JTB ARHGEF4 CEMIP KRT8 FGF2 FADS3 MAP7D2 NEBL RHPN2 ATP2C2 LRRC8B OSBPL2 C1QTNF6 PDRG1 CENPV SERAC1 COBL KLHL2 NGFR GSE1 CRTC1 HTR1D ESRP2 WFDC5 PRSS16 SORBS2 CELF2 TMPRSS11E CYFIP2 MYO5C TMPRSS4 HSH2D VSIG10 UNC13B FLNB LYPD3 CLDN1 FLNC RBM47 EFCAB12 FBLN2 ENO2 SLC31A2 NPNT SAPCD2 P4HTM MAFB SLC6A14 HAGH IMPA1 NLRP10 KIAA1671 DSG1 LNX1 ABHD4 FLOT2 VAV1 TMEM14A AFDN PGPEP1 MARCHF2 RHOF BEX2 KLK11 LAMP3 VWA5A MOCOS SLC27A2 DCDC2 EPCAM HCAR2 AQP9 MOAP1 KRT80 HES7 ANKRD22 E2F2 TPPP CADM4 FA2H ATP8B3 ACP6 A2ML1 COCH SHANK2 GPM6B SORT1 NT5DC3 TFAP2C ERMP1 CYP24A1 FRY ARFGEF3 PRSS3 SVIP ADGRE2 LGALS9 NOXA1 TMEM229B PRR36 RTN3 SGPP2 TRAPPC9 TMEM86A SCNN1A BICDL2 ATP6V0E2 GCH1 APOBEC3G ZDHHC21 VIM MGAT4A ITGBL1 TRAP1 TSPAN1 KLF4 SALL2 ACBD4 ARRB2 GSDMA DENND1C GJB4 ABCC3 ELOVL7 TPRN ALOX12B PXYLP1 E2F5 ASRGL1 PROM2 TNFAIP2 SPINT2 FARP1 OXTR LIPG BNIPL KIFC2 LTBP3 NRARP CIDEA ALDH3B2 CALB2 SLC44A3 MOB3C RABGGTA GLDC LCN2 SOWAHB PRR15 SRPX2 JADE1 CAVIN2 SERTAD4 GRAMD2A MYEF2 CCNA1 RAB11FIP1 TDRP LRRC4 CDSN CXCL16 PLEKHA7 LURAP1L AGAP2 WDR35 EIF4E3 SULT2B1 KLRG2 CTSD TM7SF2 ARHGEF10 MGST1 IGFBP3 DUSP10 PRSS22 VWA2 PLA2G4D PLEKHB1 CEBPA REEP2 TXNIP SMDT1 OVOL2 POLL METRNL BBOX1 COL18A1 ZNF165 HK2 TDRKH ZEB1 ANKRD65 NWD1 FUT4 GLS2 GPD1L NRK AFAP1L2 CBX6 TM4SF1 NEIL1 CTNNBIP1 MXD1 XDH NFASC NRXN3 ABCA3 PRXL2A CA10 KCNH3 IL18 CRYBG2 PADI1 VSIR SLC10A6 IQANK1 ARRDC1 CASZ1 CAMK2B SLC48A1 ADGRG1 DUSP6 CLU CLDN7 SLC20A1 RTKN2 TGFBRAP1 DNAJC6 KCNJ11 MUC1 GOLT1A FZD5 SCAMP2 UPK2 SEC11C AP1S3 ESPN SLPI NOS1 SBK1 CASTOR1 RALGAPA2 UBE2D4 CDH2 GAD1 CRAT OCLN EML6 EPB41L4A UGCG ATP9A PLEKHH1 NIPSNAP1 ABCA2 RASEF COL4A3 FUT2 SPNS2 ID1 CA2 LRRC20 TMEM170B ZMIZ2 SQOR WDTC1 CRISPLD2 ELFN2 BSPRY PKP1 CFD SEMA3A PNMA2 KRT6B GCHFR TSPYL5 ABLIM2 ODC1 RNF208 PADI3 FAM120AOS MCTP1 RAB3IP CYB5A PKN1 ME2 TMTC1 ARHGEF37 KIAA1958 SHC4 PODXL2 AQP3 HOOK1 FXYD3 RGS16 ADAP1 LOXL1 ZNF48 YIPF6 TPD52 REPIN1 SLC45A4 TTC39A RWDD2A CAMKK1 SPRR1B GCA EREG MAP1S RNF166 PIM1 IDS VGLL1 C2CD2L CNKSR2 TSPAN15 KIF13B RAB3B EVPL KHK ADCK2 ACSL1 ICA1 PTK6 HES2 TMEM79 AMOT MICB SCEL GRB7 IL1RN ARHGAP27 SLC25A19 UPK1B ACADSB FN3K SAMD10 CLDN4 RHCG ZNF620 IMPA2 DEAF1 SPTBN2 SIGIRR THBD NALCN TMEM125 ARHGEF10L CCNJL PTHLH SLC44A4 ANO1 DOCK9 SCCPDH WNK2 KSR2 ICAM1 SH3GLB2 PAK6 DAG1 ADD2 EXOC6 BKGD NMU EPN3 C1GALT1C1 SATB1 PLA2G4F STOM TFCP2L1 TBC1D30 UPP1 PIP4P1 SMIM3 HSD17B8 KRT75 SMOC1 EMC10 TNS4 KLK8 C6orf132 HR MACC1 ZNF185 MYCBPAP ENTPD3 SOX7 SYNM CRB3 TMC5 NEFH BIRC3 HAS3 SCG5 PODXL PPP1R9A BMP8B KLK13 ABCG1 BID SPRR1A PRODH FNBP1L FAM221A ARVCF ILDR1 HSD3B7 ADGRL1 LMTK2 LARP1B PCDH1 TACSTD2 AKTIP PCGF5 PRDX5 RAPGEF5 SLC20A2 BLTP3A SLC43A3 GGT1 CAMSAP1 NIBAN1 SYK ENTPD6 CYB5R5 ERICH5 PPL CKB EML5 PLPP2 TMEM45B GDPGP1 IRF6 PLS1 IGSF9 CPVL NBEAL2 MISP HPCAL1 GSTP1 STAU2 SCN9A RIPK3 GPX2 B4GAT1 LMO7 ABHD17C ARHGEF16 VAMP2 KLK6 SAMD12 EPS8 FIG4 ANKRD18A BARX2 PTGES REEP1 RHOV PARD6A SNAI2 NMNAT3 CHMP4C IRF5 SLC22A23 KLHL26 LIF CPNE7 ZBTB48 STAMBPL1 NEURL1B B3GNT3 HES6 IGSF9B AIF1L ENSA CAPN8 EPHX3 EOMES ENPP4 PPFIBP2 SARM1 IFITM2 KRTDAP SLC9A7 TRIM29 NPTX1 CARHSP1 LAT2 REEP6 CREG1 DNER ADAP2 TTC9 LY6D ADIRF CIAO2B KLK7 SECTM1 RAB25 RAB3D STC2 SLC15A1 PGAM5 PADI2 TMEM63A GATM SLC25A23 TMC4 DNAJA4 IVL RNF182 SMPDL3B GRTP1 ATP6V0A1 MAN2A2 GSR NUP210 KLHL36 MIOS SH3BGRL2 EFNA3 ADAMTSL4 PARM1 RAB17 ULK3 ALDH4A1 CERS4 LRATD1 ARL8A NLRX1 GIT1 PI3 ISYNA1 MAPK13 DDAH1 GPR160 CRCT1 CNNM3 MFSD6 FBXO25 STRBP IVD TLL2 MEIOC EPHB2 SUMF1 ABCA12 NPDC1 FAM110C SLC25A4 CLIP2 GPRC5A RETREG1 MKNK1 PCSK6 CHRNB1 TMPRSS13 AGPAT3 WNT7B IL1R2 TCEA3 PLA2G3 SERPINB1 SLCO4A1 MAB21L4 TOP6BL C2orf15 DHRS3 ATG4D PLAT SLC46A1 SLC46A3 ADAMTS17 MAP2 BNIP3L TST GLB1L2 CLSTN3 SPRY1 DMTN BAG2 PYGB TMEM265 CD24 RHPN1 FOXE1 QPCT RALGPS1 ASPNAT EPS8L1 PACS2 RAB19 MARVELD3 FBXL16 SOX6 SACK1C SLC7A4 GGT6 IL36G NECTIN4 MIF4GD PLB1 GOLPH3L ETV7 LRRC8A PLEKHG6 TMEM62 SLC2A11 CSPG5 KYAT1 PACSIN1 CELSR2 CGN EPAS1 SERPINB8 KCNN4 FGFBP3 CTC1 MINDY1 TLCD4 DLG3 CYSTM1 RBP7 RINL DOP1B NFATC2 MBP BICD2 ATP8B1 SEMA4D TRPT1 RASSF5 HES5 SLC17A5 NLRP2 HSPA2 CBX7 PALD1 ERBB3 THEM6 AIFM2 PDGFB CORO2B NIPA1 LLGL2 SERPINB9 PTTG1 KLK9 CARD11 RPS6KA2 MAML3 TSTD1 GPR37 ADGRF4 KLK10 GNE TMEM106C CLTB SLAIN1 MEIOB FGF11 GSAP AGAP1 ENTPD2 LARGE2 TEC GRHL1 CXCR2 BCAM SEMA3B CRACR2B PLAUR ABRACL RNFT2 SLC4A11 SH3YL1 FXR2 NIPAL4 GRHL2 PLAAT3 GRHL3 TM7SF3 EXOC3 SLFN11 PPP2R2C PHF10 FOXQ1 NR4A1 SLC44A2 USP2 DENND11 SYNGR2 MYO5B ASS1 TBC1D4 TRNP1 AKNA ZBTB7B RRAD SULT1A1 PARD3B NET1 TGM1 RASSF10 MMP11 DBNDD1 HDDC3 CMTM4 RAB36 PNMA8A PCCB CHST6 NSUN7 RPS6KL1 FHOD3 CSTB C1orf74 C1orf115 B4GALNT2 KRT18 PICK1 GLRB CCND1 FUT3 PCBD1 CST6 CDK5R1 SLC2A1 MMP15 MANSC1 IL36RN TRPV3 NADSYN1 TBC1D8 ARL4A FCGRT STXBP1 EPS8L2 ARRDC4 PLLP ZSCAN16 WRAP73 ZDHHC23 ACP5 HSPA4L FMNL1 UCHL1 SH2D4A CXADR FYCO1 CCDC88C TMEM139 EPPK1 CALML3 PLA2G4E IL1B SLC29A2 KIT FOXA2

Column: NIHMS1538149-supplement-2.xlsx-J_GSK-LSD1_and_2-PCPA_UP_TFs-GeneName
Caption: or DMSO, RNA-seq differential gene expression analysis identified many more genes as upregulated (863) (**Tables S1A**)
Genes (83): NFATC2 MYEF2 LGALS9 SATB1 HES2 CRTC1 JADE1 EPAS1 DEAF1 PTTG1 FOXA2 ZNF165 PIM1 CTNNBIP1 REPIN1 RAPGEF5 HR OVOL2 KLF4 NRK PCBD1 TFCP2L1 VAV1 ZNF185 RNF166 IRF5 VGLL1 ICAM1 GRHL1 FOXE1 TRIM29 CERS4 ZNF48 SYK ZNF620 ZSCAN16 HES5 E2F2 NR4A1 ID1 CLU KIAA1958 SALL2 CARHSP1 GRHL3 AKNA PCSK6 TFAP2C CEBPA NEIL1 CARD11 ZBTB48 CREG1 SOX7 IL1B HES6 TRAPPC9 ZEB1 HES7 IRF6 EOMES FOXQ1 SORBS2 GRHL2 ZBTB7B CASZ1 ARRB2 RIPK3 ADAMTS17 MACC1 KIT POLL E2F5 LARP1B SIGIRR MAML3 SNAI2 BARX2 MAFB MXD1 ETV7 APOBEC3G SOX6

Column: NIHMS1538149-supplement-2.xlsx-L_NHEK_DIFF_UP_GENES-GeneName
Caption: or DMSO, RNA-seq differential gene expression analysis identified many more genes as upregulated (863) (**Tables S1A**)
Genes (832): TNNI2 NRARP PLTP KLK9 MIA2 HES2 TRANK1 EDA2R SCNN1B RGS16 CDKN2B SBSN TMEM86A ADM2 GFPT1 SPATA18 SARM1 MYO5B SPRR2D PTPRH ADAM17 H1-2 ZNF600 PAN2 SH3YL1 PLIN2 SERPINB1 TRIB3 KLK7 GSE1 GADD45A LAMP3 CRELD2 PMFBP1 HLCS RND1 VWA5A SPINK5 DMKN DNAH1 RHBDL1 SULT2B1 RPS6KA2 ZNF467 EEF1A2 CTSD SLC50A1 PRSS16 FTH1 ATP12A DSG3 SEL1L3 CLIC3 CSAD BLOC1S2 GRHL1 GRHL3 ARHGAP30 PPIL6 HSPA13 CRELD1 PRSS22 PPP1R15A FKBP10 KLHDC7B FOSB CYB561 BAMBI ATRN GNAO1 ADAMTS13 CYP20A1 COBLL1 NUPR1 EXPH5 ATP6V1C2 CMKLR2 IL6R HSD17B8 EIF1 IDH1 PFDN2 KRT77 SLC2A1 IFRD1 NFE2L1 MANF NIPAL4 MAP1LC3B CYP4F12 BCAM ARHGAP26 GK TSC22D3 RAB38 LAMA5 SLC22A15 SIPA1L2 BCL2L11 KRT10 EPAS1 CCNA1 CES2 OFD1 SLC28A3 UPP1 CUL9 NSMAF ORAI2 SORCS2 SPRR1B CRABP2 WSB1 DNASE2 TMEM184A HOXD8 RHOD VSIR RASSF5 THBD PLEKHG4 RAP1GAP P4HTM SARAF CLDND1 PERP SLC16A5 KRT23 CRISPLD2 RTN3 U2AF1L4 PNLIPRP3 ANKRA2 EPHB3 CLIP4 IGF2R NCCRP1 PGLYRP4 ATP2B1 PAQR7 PAQR6 IDUA VEGFA MAL2 TINCR HSPB1 FABP5 NBEAL2 TMPRSS4 DSG1 ATF5 ALOX15B HAP1 KLK8 CELSR3 TRIB1 HPX CLGN AMY2B RARG KLK11 OGT OCLN PTX3 MNMIP1 DLX3 KIF26B LRAT TRIAP1 REPIN1 COX7A2L ITPRIP KRTDAP FDXR PDIA3 SEL1L SCN4B ECH1 LYPD3 GTPBP2 HK2 ELF3 CPEB3 CAPN12 NOD2 KRT17 SERPINB4 BCKDHA PGAP2 GCLC CDKN1A CCNB1IP1 SERPINB12 KLK13 ADGRF4 TPT1 TPD52L1 SGPP2 PDIA4 MKNK2 IFI30 SLC2A11 BTG1 PRSS27 RRAGD PKP1 DST CDKN1C ARRDC1 HOOK1 TACC2 KRT1 AIF1L PIGA WNT10A TLN2 ZFAND1 EFNA3 DOP1A PRKRA GAREM1 KRT6B RNF128 HEY1 GSAP TMEM225B CYB5R1 SULT1E1 RPS6KA6 NECAB3 ALDH1L2 TGM1 SEC11C ECI1 RGS2 DMGDH ERICH2 AK3 MTO1 IGFL1 ADTRP ZNF165 COL8A2 KRT13 CAPNS2 MDM2 GABARAPL1 CDH1 PJVK TRAPPC6A ABCA12 TRIM29 COL14A1 KYAT3 NFIL3 SYVN1 RUNDC3A SEMA3B FOS ALDH6A1 KLF5 LYPD5 TENT5A SIL1 CCNL2 KLHL29 PTP4A1 ABCB6 AOC2 DSC1 NFKBIZ IL36RN CLCN3 AMOTL2 CD55 MST1 GBP6 IGFL2 HID1 ADAMTSL4 KCNAB2 CCDC88B TMEM39A COQ8A NCF2 TTLL1 CPE SULF1 SAT2 SULT1A1 HADHB MDK TTC17 ARHGEF2 ACSL1 NID1 H2AC6 PLEKHG1 SLC25A27 RHCG CHST1 KLF3 C15orf62 EPS8L2 SLC22A23 TMEM50B MUC1 LCN12 ISCU JUNB MAFB KITLG SRXN1 VWCE ARHGEF4 ARK2C ARL4D SERP1 SLC49A4 LCN2 ZFP36 AKTIP FBXL16 DNAJC3 RBCK1 ETNK2 AMT NAV2 OS9 C5AR1 RNF144B DDIT3 KLF4 SPRR2E HSPA4L ITIH4 DUSP1 EML2 NOTCH1 AOC3 IL20RB SOX6 NOTCH3 MXD1 ACRBP NIT1 MAML3 ST6GALNAC2 IQANK1 NIBAN1 FTL GDPD2 ZMAT3 TRPV1 RHOQ LGALS4 ADCY7 FUT3 AHR TSLP FAM110B BBLN FOXA2 ACCS ALDH3A1 AARS1 NOL3 GLIPR1L2 SMIM10L2A SMIM14 CRYAB STIM1 EVPL RAPGEFL1 CTSH LLGL2 CTBS ZFAND2A TMEM79 TNXB DNAJB9 MYO15B UPK1B CAMK2D GAA GCAT CRYBG2 ARFGEF3 PDIA6 NEBL LEMD1 LY6D WFS1 GSR EGR1 CA11 KLHL31 ADGRE2 UNC13D TPBG LARP1B ENDOV MXI1 MUC20 LGI2 ANKRD22 S100A8 HSPBAP1 EPPK1 LYNX1 NKPD1 GPCPD1 MT1G SLC38A2 CEBPA KLHDC8B LRRN4CL OLFML2A PSORS1C1 RNF185 H6PD RAD9A PLEKHG6 COL21A1 SLC22A31 FBXW7 VSTM2L PITPNM3 ECHDC2 LRRC37A3 FAM228B CXCL2 POU2F3 RCN2 ULBP1 HSPA5 GRAMD2A ACAP2 KLK5 TMEM45B DCXR SLC3A2 GDF15 CA2 DUOX1 UST CRCT1 CYFIP2 GOLGA8B RPL12 GOT1 CDH4 D2HGDH HERPUD1 NADSYN1 PRPH ADHFE1 RHOV ERLEC1 BEST1 SMYD3 WNT4 C7orf57 TMEM125 RAB39B FADS3 CCPG1 HKDC1 SLC6A9 ATF6 CYP4F11 RDH10 TMEM141 BSPRY HOPX TMEM63C HM13 RNF112 SEZ6L2 ARG2 SHISA4 MSLN IL33R TRAM1 MAGT1 SEPHS2 SLC23A3 DUOX2 CD72 GHITM CRAT LTB4R TNFAIP2 EPHX3 MYCL SERPINB3 SLC7A11 CDK5RAP3 CEBPB UNC5CL PCK2 SLC7A4 NAB2 TLCD2 SCNN1A RALGDS TM7SF2 MOCOS GPR15LG AKAP17A TOM1 DQX1 DNHD1 AKR1C1 ICA1 GLS2 RDH12 GLTP GULP1 ORAI3 NUCB1 SYBU CSTA THNSL2 NOXA1 SYT7 FOXQ1 PPP1R3E DGAT2 LAMB4 IRS2 DCST2 PI3 NEURL1 MTSS2 RYR1 CDSN ERFE SHC1 SYT8 METRNL PHYHIP TYSND1 IL1RN LETMD1 GOLGA8A SH3BP2 CARF OVOL1 ABCA2 SERPINB13 ALDH3B2 NDRG1 GGT6 TMED2 CES3 AIFM2 SLC7A5 COXFA4L2 FOXP2 BARX2 RAET1G CALR MLXIPL RXRA FBXO42 ZNF185 CIRBP RNF141 ADSS1 LRRC8B LY6G6C ERO1B ATP2C2 CEBPG APOBEC3D WIPI1 SLAMF7 MACROD1 CERCAM BAG1 TMEM80 CERS4 ZNF431 ALOX12B AAK1 LGALS7B IGFBP3 WDR45 HYOU1 PNRC1 FANCE BLNK PDIA2 BNIPL FIBIN TSPYL2 FGF2 WFDC5 KRT4 SLC25A29 RASSF6 SYNGR3 MPC1 CDK2AP2 SLC5A1 SACK1C SLIT3 CSTB ADAP2 SREBF1 MMP28 BKGD DEFB1 BICDL2 EEIG1 CLCA4 ERP44 ARHGEF37 ARSG ENO3 BGN SLC35F6 SESN3 LONP1 INPP5D ABLIM1 MUC15 PLEKHA7 EPGN PGAP3 TRAF1 TNNT2 NLRX1 CYP2R1 CLYBL IFT27 ARSD GPNMB SAXO4 PTGES SDF2L1 STEAP4 ID4 LEPR H2BC21 NAPRT SLC67A1 ZDHHC21 TMEM134 SYNE1 NGFR AGR2 RAET1E TPPP FAM193B PLD1 ENTPD2 VAMP2 LURAP1L MFSD6 TUBE1 RHBDD2 FKBP2 PLA2G4F CBX4 TAF1D ABHD14B STC2 THBS3 PYCR1 PCDH1 FXYD3 TMEM168 RNF187 ZSCAN31 PGPEP1 KLK10 ALDH4A1 PABPC1L PPL DERL2 YIPF6 TIMP3 NECTIN4 NTN4 SLC22A3 RAB25 NAMPT CEACAM19 KRT16 MYH14 SLC6A14 IZUMO4 RND3 RRAD ZNF667 MIF4GD SACK1E CPSF4 RPAIN FAM135A ZNF83 POLR2J3 PLPP5 SLPI OSER1 ESRP1 SLC29A2 SERPINA3 PSAP GUCA1B PRODH FICD PLA2G12A CASP14 SCN9A CYSTM1 ALPK1 ZNF750 CKB SQSTM1 SLC39A11 RUBCNL HSF4 SLC29A4 FLG ZBTB7B NECTIN1 LYPD6B C1orf210 SPRR3 FZD6 C17orf107 PLA2G6 TMEM45A SDSL UFM1 PIM3 NUCB2 CITED2 UNC5B NEDD4 EPHX2 OSCAR ABCA3 OPLAH COBL SESN2 ATG16L2 A2ML1 PIK3C2B C1GALT1 ARHGAP27 KRT6C NMRK1 NFE2L2 AKR1C2 CYP4F3 DNAJB11 AVPI1 PPARG ULK3 ABHD4 CLDN1 HSP90B1 CYP3A5 MAP2 FLYWCH1 IMPA2 SLCO4A1 ASS1 S100P IP6K2 FOXN1 TTC39A ALS2CL GSDMB FOSL2 WDR41 HSPA9 WARS1 PLCD1 CERS3 SAT1 CEBPD FCGBP BTG2 ADGRG1 DUOXA1 RPL13A EPB41L4B SYTL1 KRT80 ST6GALNAC4 USH1G TMC4 S100A9 PHYKPL ETS2 PGLYRP3 CREG1 NINJ1 LHFPL2 PCED1A FBXO25 PPFIBP2 CLDN7 CWH43 ADM BEX2 ELOVL7 CASZ1 SPPL3 TST SESN1 SLC35B1 MSH4 ZNF581 JMJD7 TCEA1 LTBP4 ESYT3 ARHGAP5 ERO1A MAP1A TGIF1 ZNF277 SMPDL3A ABCG1 ITGB7 NPDC1

Column: NIHMS1538149-supplement-2.xlsx-M_NHEK_DIFF_UP_TFs-GeneName
Caption: or DMSO, RNA-seq differential gene expression analysis identified many more genes as upregulated (863) (**Tables S1A**)
Genes (103): MYCL SREBF1 ZNF277 CEBPB NFIL3 DDIT3 TGIF1 CPSF4 ZNF83 BTG2 CEBPA TRIM29 TSC22D3 ZFP36 LARP1B RXRA VEGFA S100A8 SMYD3 MXD1 FOSB FOXP2 HEY1 BAG1 CREG1 ZBTB7B ZSCAN31 ZMAT3 RBCK1 ZNF600 ELF3 CERS3 MXI1 BARX2 ZNF431 GULP1 CARF KRT13 NFE2L1 CDKN1A NFE2L2 EPAS1 TRIB3 MAFB HOPX NOTCH3 NFKBIZ WFS1 FOS KLF3 U2AF1L4 ZNF750 MAML3 CDK5RAP3 TRIB1 KLF5 SOX6 ZNF467 AHR ZNF165 CITED2 OVOL1 NOTCH1 NOD2 FOXQ1 RARG GRHL3 HSF4 HOXD8 PPARG NAB2 HES2 CERS4 EGR1 S100A9 CEBPD ID4 ATF6 ZNF581 MDM2 CASZ1 DLX3 H1-2 MLXIPL FLYWCH1 TRAF1 FOXA2 ARHGEF2 FZD6 GADD45A ZNF185 JUNB REPIN1 EDA2R ETS2 KLF4 ZNF667 CEBPG FOSL2 FOXN1 ATF5 POU2F3 GRHL1

Column: NIHMS1538149-supplement-2.xlsx-N_NHEK_DIFF_DOWN_GENES-GeneName
Caption: or DMSO, RNA-seq differential gene expression analysis identified many more genes as upregulated (863) (**Tables S1A**)
Genes (1068): SOX9 IL6ST HEPHL1 DIAPH3 COL22A1 CCNB2 BPGM NACAD ARHGEF39 PTPRK KCTD12 PIF1 AGO2 FN1 ARHGDIA MACF1 TRIML2 ZNF365 RACGAP1 ASF1B PSRC1 DENND2B PFKP TRIO ORC6 CLSTN1 GAS2L3 BTN3A2 EEIG2 HSH2D AURKA RBM14 FAM111A AKT3 MVD BARD1 UBR7 YWHAH MAGED1 KNTC1 WWC1 PAQR4 SYDE1 SLFN13 ALYREF TRO TGFBR2 MYCBPAP SEMA4F ACER3 MLKL ITPRID2 PDE1C RRM1 RFC5 MYO10 ARHGEF40 WDHD1 SKA2 ACSS2 FADS2 EMP3 LGALS1 CSF1 RRM2 RUMY2 SMARCA1 ARHGAP33 PYGL ERCC2 ZGRF1 MVK MCAM PCYT1B BNC1 TONSL MXRA5 WDR62 NUSAP1 CDC7 FAR2 BRCA2 MAP2K3 UTP20 THBS1 MYBL2 ARHGAP11A VRK1 SEMA7A DNA2 DDAH1 ACTN4 TGFA IFNAR2 PBK FANCB GNB4 CCDC77 S1PR1 KIAA1549L XYLT1 GALNT2 VCAN ANKRD52 HIVEP3 AP1B1 IFI44 TENM2 G0S2 AFAP1L2 INPP4B FEN1 ARSB NUP85 CENPN POLA2 POLA1 CD59 DPYSL2 DDX39A ILK FAT1 FDFT1 CDCA3 KRT7 PRICKLE1 NLN TACC3 KIAA0040 TAPBP CDK2 RAD54L NCAPG2 TTLL11 MAMDC2 LPCAT2 CXCL1 PRUNE2 PXDN HNRNPD RAB15 CENPH MACC1 DOCK2 SP100 SLC25A24 PLCB4 MTFR2 LRRC8C CYB5B PTPN1 LTBP2 NEXN RFX5 ENC1 SKA1 NME7 RAD51AP1 DRC11 OAS2 GPR68 SNX10 DTYMK MSN AP2B1 TAGLN3 HMGB1 HNRNPM KIF2C CDCA7 SRRT PARP14 SHMT1 CMPK2 LRRC59 MTAP DUSP4 SERPINE1 CARD11 SV2A HOMER3 HELLS SH2D5 ITGB6 SLC4A4 IFI44L CEP135 ZHX3 LMNB1 FBXO5 LPIN1 STMN1 NUP107 CDCA7L ZNF367 HJURP CCDC71L CDC42EP2 WNT7A SASS6 TPST1 CTPS1 TMEM200A SUV39H1 CCN2 RASAL2 RAD18 NDRG3 CORO1C ITPKB HDAC1 LUZP1 NOS1 EHD3 AXL NUDT15 CCDC150 GTSE1 FURIN WDR76 ITGA5 ZWINT COL5A2 BIRC5 SETBP1 MELK MCM10 COL11A1 CYTH3 TUBA4A VEGFC CCDC9B HNRNPL ITGA2 TRIB2 TRIM21 FKBP3 GBP3 CD86 TMPO NCAPG KLF10 UHRF2 NUDCD1 PMEPA1 EPG5 KIF24 MASTL ENO1 TGM2 SMURF2 SLFN12 AEBP1 RANBP1 ESCO2 EPB41L2 NUP93 TNS4 CEP128 SLIT2 DIAPH1 FZD8 HROB TMEM109 CEP170 DOCK10 ZNF318 STON2 IFIT1 PCDH7 ALDH1A3 TTC7A ITM2A SAMHD1 LPXN EPSTI1 TUBA1B RBMS3 NFE2L3 LIPG MPDZ HCFC1 ANXA2 PHF19 MFAP5 MKI67 HSPH1 NEDD1 CDK6 KIF20B UHRF1 KIF22 ANPEP CAB39 GREB1L CENPW CPNE2 MAMLD1 ZC3H7B DLC1 ELOVL6 PHLDB1 RBMS2 MEST HMGB3 EXO1 TSPAN5 TMEM98 FANCA OAS3 DOCK5 EIF2AK4 ARHGAP21 TNF PAPSS2 EBP EMB RNASEH2A HFE PARP12 MYCBP2 CENPO FOXP1 LCK DEK SHCBP1 CIT DDIAS NTSR1 TOP2B TFDP1 PIK3CD BASP1 FOSL1 GINS4 PLEK2 IFI35 PML POLE GRAMD2B CAV1 EIF2AK2 ZNF704 CPAP ADAMTSL1 POP1 LDLR DUSP6 KCNJ15 TICRR PCSK9 ENG NASP FHOD1 PRDM8 TLL1 HYCC1 RFWD3 IFIH1 PSME4 DCTN1 FANCG ECT2 HERC6 COL12A1 FUBP1 FGFBP1 GINS2 TUBA1A CTNNAL1 CHML BMAL2 CHST15 CCND3 DNAH5 SNX7 ASPM ABL2 VCL H2AZ1 PRICKLE2 QPRT DDX60 CENPU ITGB3BP DSCC1 OAT FASN STK32B CAMK2N1 ANKRD13A FAXC CD274 SPARC PIK3R4 RFC2 HNRNPR TOMM34 SPDL1 ELK3 DUT PSMB9 SMS PAG1 LRRC20 HECW2 TMEM132A PFKFB3 NT5E HAT1 HERC5 MMS22L BUB1B HASPIN E2F1 NEK2 CRYZ PLAUR HMGCS1 EFHD2 MRPL15 SEMA3C PIMREG TINAGL1 CAP1 CCDC68 DBF4 CEMIP2 SLC37A1 PBX3 GMNN TDRD7 IRF9 KRT75 CEP78 RAI14 SLC16A2 KIF14 ARHGAP18 CCBE1 FANCD2 CYP27B1 FGF5 PCNA COL4A2 RALY DPYD CLSPN EME1 LMNB2 IDS NAV3 CCDC18 TMEM154 PRR11 SH2B3 STK10 SCLT1 SFPQ TPM3 BIRC3 SLITRK6 TCOF1 TXNRD1 KIF4A CSF2 NCEH1 WNT5A TMEM40 CKS2 LY6K NCAPH CDC45 CDK14 PDZD2 KCNS3 OIP5 SYNPO NTM WDR4 PSMC3 DAB2 SLC8A1 IRS1 SHROOM3 CKAP2 CCDC88A EFEMP1 ZWILCH CENPF MT2A JPT1 MCM2 TPGS2 IL4R TPM1 COL9A2 LZTS1 DEPDC1 RECQL4 SLC2A6 IFIT5 HSP90AA1 ANO1 DCLRE1B HMCES FGF1 GPRIN1 FLII MAML2 MIS18BP1 PHC2 CHAF1B STAT1 ZBED2 CCT5 CENPM KATNAL1 HRH1 SNAI2 SLC39A10 NEIL3 ITGB1 ARHGEF1 RFLNB ASAP2 MX2 PDLIM2 PARP4 SPC25 S100A10 MX1 RFC4 SLC1A3 IRF7 TCEAL7 PNPLA3 TTK S1PR3 RELB GNG12 IL24 SKA3 FUS TOP2A ADAMTS4 LMNA CDCA5 ACLY GAS6 MND1 ADAMTS1 FDPS BCAR3 FOXM1 DLX1 ARHGAP29 ATP13A2 TEX2 DTL GALNT14 LRRCC1 CXCL5 GSDMC ATAD5 MGLL MCM6 ADAMTS6 SAMD9 ETS1 TROAP BRCA1 SLC16A9 MMP2 PSMD2 SLC29A1 FBXL7 SGO2 LY6E CALD1 IGF2BP2 CCND1 SNRNP25 DPYSL3 ODF2 RMI2 SUN2 RFTN1 MOB3B SOX4 CNN3 UNG PALLD TRIM14 OAS1 SMC2 FERMT1 PLK1 NRGN SF3B4 CDA LAMB1 PLAT PCLAF CSF3 SP110 GLA INSYN2B MID1 VAV2 MTCL2 MCM3 TJP2 CD44 CEP55 INHBA COL5A3 FST PLEKHO1 CCNF MYBL1 TK1 PARP9 DEPDC1B DEPDC7 CENPK NF2 MMP19 UBE2T ATAD2 TMEM97 DDX46 ADAM8 DYNC1H1 MICB HNRNPA2B1 CDH11 NEDD4L INCENP CDCA8 SQOR JAG1 TRIP13 SCG5 ST8SIA2 NUP153 SGO1 ISG15 RAD51 AMOTL1 DSCAM NT5DC2 ACTR2 GINS3 LAMA3 TNS1 FSTL1 PLA2G7 TUBB6 ITGB4 DHX29 MYO1E FSD1 MYEOV PPP2R5D SERPINH1 IDI1 EPN3 FMNL3 CLIC1 MTHFD1 CCNA2 MICAL3 TUBG1 IKBIP TUBB DSN1 GLUL LGALS3BP PDCD1LG2 NUAK1 TIPE1 TPM4 GRK5 CCNB1 RBL1 S100A2 LARS2 ETV1 KNSTRN FKBP1A CAPN2 XDH CSMD2 LCP1 WNT5B PLK4 CDK17 IFI6 DNMT1 COLGALT1 CNTNAP1 PDPN NFKB2 SNX29 NAGA EHD4 CFL1 GEN1 CDC25C INSIG1 HMGA2 GALNT6 HS3ST2 CDK2AP1 SEMA3D TBC1D1 SMTN ARHGEF3 RECQL NRK UBA6 TIMELESS PRKCQ SACS ERAP2 KIF3C KIFC3 POLQ POLE2 ST3GAL5 TEAD2 CAVIN1 ITGB5 MAN1A1 SYNJ2 NUP205 H2AZ2 ACSL4 CHTF18 ADAM19 ANTXR2 THOP1 LAMC2 RFC3 PPIH SCARA3 DCBLD2 SPC24 PLEC AMIGO2 BMP4 MAD2L1 IER3 KRT19 SPRY4 KCNQ5 MIS18A NOL6 FANCC YWHAB NET1 F3 KNL1 CACYBP STEAP1 NRG1 WRAP53 MRPL16 RAB3B IL7R LASP1 CDKN3 LOXL2 GIT2 HAS2 STIL BLM MCM4 IQGAP3 HELZ2 FNDC4 IFNK BUB1 IFITM1 ITGAV TOMM40L LGALS9B MCM5 PGM2L1 MYH10 PRR5L DTX3L TGFBI EMP1 MAP4K4 GPR176 PLS1 DOCK4 TAP2 NEGR1 DNAJA1 ETV4 PRC1 C12orf75 CCN1 ACTN1 NUDT1 POC1A DNMBP CCDC69 UBASH3B ACTB IL31RA TUBA1C ANO4 FANCI ADGRG6 NCAPD2 TIPARP FGD6 VIM CMTM3 GJC1 KIFC1 FJX1 NIPAL3 MMP9 CHST11 WIPF1 C2CD2 HAUS8 IKZF2 CDCA4 IFIT3 ACTR1A WWTR1 C1QTNF1 SACK1A PSMD1 AJAP1 UBE2C SNX9 CORO1A FMN1 CYP27C1 ADAM9 SNRPB SMAD3 CBX1 TAGLN2 MSANTD3 TEAD1 CKAP2L LBR MYH15 XRCC2 USP18 TXNIP SPAG5 MCM8 IFI27 ARL4C EHD1 PADI3 SRI FIRRM STARD13 SLF1 SPHK1 HNRNPUL1 LSS E2F8 PLS3 MCM7 FEZ1 PPP1R18 PANX1 CHRNB1 OLFML3 FAM111B SLC43A3 ATP11C PLIN3 TMEM14A ABHD2 TPX2 NETO1 LDHA ST14 CTSS BRIP1 SACK1D RGMB KIF23 MAP7D1 SAMD4A PLA2G4A EFNB2 ORC1 COTL1 IL27RA SFMBT1 APBB1 HEG1 PSD4 DNAJC9 PLXNA1 PRKD3 WNT7B FOXD1 SUV39H2 TYMS ESPL1 CDH2 ARSJ CARD10 ITSN1 KIF18A DHX9 CHORDC1 DHX37 RIGI ARHGAP25 TBX3 ERCC6L PTTG1 MYH9 BOP1 MARCKSL1 PRPS1 LSM3 MYL6 GNG2 MECOM ASAP1 ARHGAP31 SH2D2A AIDA CDK1 SOAT1 DOCK7 CSE1L SRPX PSMC3IP TUBB4B PKIA TRAIP CD276 ARHGDIB KPNA2 NTAN1 CDC25A TOPBP1 ANO6 DLGAP5 FSCN1 CDCA2 ERCC1 PRIM2 DBF4B PTHLH CTSZ IL1R2 CCNE2 C4orf46 SMC4 POLD1 CALM2 GDF11 PKM KIF18B VOPP1 CEP112 DHFR CENPA KRT34 CDC20 CENPE CHAF1A COL8A1 FLNA TNIP1 CHEK1 DCTPP1 XRCC3 PARPBP SSH2 CHD3 CREB5 SSH1 KLHL5 C18orf54 COL4A1 CIP2A PFKFB4 GLDC DLL1 NAV1 CEP152 LIG1 MYADM LPCAT1 KIF11 L1TD1 ITGA6 MSRB3 PRIM1 GJB2 FRMD5 ASPH TCF19 ANLN PARP1 PACS1 RBM19 SAMD9L LIMA1 THY1 TWF2 SFXN3 ITGA4 NCAPD3 CCDC15 XAF1 PLAU GINS1 MED15 PRKDC TLN1 TNFAIP3 TPM2 CENPI PTBP1 TFPI2 DDX60L CNTN1 SMC1A FRMD4A MB21D2 HMMR CITED4 EXT1 AKAP12 SH3RF2 DKK1 MDC1 NSD2 ACAT2 EVA1A KIF15 PKMYT1 FANCM GBP1 AURKB ZNF618 NDC80 SEMA5A UAP1 SERTAD4 SAMD3 TEDC2 KIF20A NUF2 HSPA8 ANXA6 DHCR24 PDLIM5

Column: NIHMS1538149-supplement-2.xlsx-O_NHEK_DIFF_DOWN_TFs-GeneName
Caption: or DMSO, RNA-seq differential gene expression analysis identified many more genes as upregulated (863) (**Tables S1A**)
Genes (137): SSH1 MYBL2 RBL1 SMARCA1 STAT1 CARD11 FANCD2 ADAM8 HIVEP3 DEPDC7 HNRNPD TIPARP SLC39A10 ETS1 CREB5 NDC80 SP110 WDHD1 PLEK2 SUV39H1 ZNF318 TNF EME1 ZBED2 SPHK1 UHRF1 DEPDC1B MECOM FOSL1 TBX3 FOXP1 GLA TNFAIP3 RFX5 LIG1 IRF7 UNG HMGB3 PML PRKCQ TCEAL7 TOP2B HMGB1 POLA1 MED15 ZHX3 PTTG1 WWTR1 RIGI SOX4 SETBP1 PARP1 KIF15 ENO1 PHF19 FOXM1 DNMT1 BNC1 DEK POLQ NRK SP100 PRIM2 UHRF2 MYBL1 EXO1 FOXD1 ZNF365 KLF10 AEBP1 TOP2A RELB GEN1 ELK3 ZC3H7B CENPA DEPDC1 DNA2 MSANTD3 SMAD3 HDAC1 SFPQ TFDP1 MIS18BP1 WNT5A NFKB2 ITGB3BP KNTC1 SOX9 HELZ2 IRF9 DLX1 NRG1 TEAD1 BMP4 TRIM21 NFE2L3 SNAI2 RECQL E2F1 MACC1 PRDM8 FLNA TCF19 CITED4 PLXNA1 TEAD2 TONSL EIF2AK4 FEN1 E2F8 EIF2AK2 HCFC1 ZNF367 TRIM14 PARP12 FUS SSH2 BRCA1 BLM FUBP1 ETV4 RAD51 ETV1 HMGA2 GAS6 ZNF704 FANCA ZNF618 CHD3 PBX3 HNRNPL BMAL2 IKZF2 SUV39H2 LZTS1 PCNA
